Source: Rummagene, which extracts columns of genes from supplementary tables. Genes are given as human symbols even where the study used another organism, and not in the table's order.

Genes (20): BBS9, C12orf57, C2, C3, C4A, C5, C6, C7, C9, CD82, CKLF, MIEN1, NUCLEOLIN, PLAC8, POLR3E, POLR3F, POLR3G, POLR3H, SUPT20H, TBL1XR1
Column: SC-016-D4SC05663A-s001.pdf-10-N8

Paper: PMC11799931
